Paper: PMC7009723
Source: Rummagene, which extracts columns of genes from supplementary tables. Genes are given as human symbols even where the study used another organism, and not in the table's order.

Column: medscimonit-26-e919665.nxml--Gene
Caption: and showed a high degree of connectivity in the PPI network are shown in **Table 4**  Genes of the top two subclusters identified for sepsis-induced myopathy (SIM) by Molecular Complex Detection (MCODE) analysis with a high degree of connectivity in the protein–protein interaction (PPI) networkHMOX1NQO1MT1EMT1GMT1HGLRXMT1FMT1XMT2AMT1MPLA2G2AMYL3PVALBACTN3MYH7BMYH8
Genes (16): ACTN3 GLRX HMOX1 MT1E MT1F MT1G MT1H MT1M MT1X MT2A MYH7B MYH8 MYL3 NQO1 PLA2G2A PVALB
